Source: Rummagene, which extracts columns of genes from supplementary tables. Genes are given as human symbols even where the study used another organism, and not in the table's order.

Genes (20): CCL3, CD19, CD22, CD40, CD80, CD81, CD86, CR2, CSF1, CXCL8, EBI3, FCGR2A, ICAM1, IFNG, IL10, IL1R1, IL6, LTA, TGFB1, TNF
Column: Table5.xlsx-Sheet1-Unnamed_1

Genes (15): CCL3, CCL4, CCL5, CD96, CTLA4, CXCL1, CXCR3, CXCR6, FCGR3A, FLT3LG, KIR2DL2, KLRK1, PDCD1, TIGIT, XCL1
Column: Table6.xlsx-Sheet1-Unnamed_1

Genes (21): CCL3, CCL4, CCL5, CD40, CD80, CD83, CD86, CXCL10, CXCL8, FLT1, IL10RA, IL1B, IL6, TGFBR2, TLR10, TLR2, TLR4, TLR7, TLR8, TLR9, TNF
Column: Table7.xlsx-Sheet1-Unnamed_1

Genes (19): CCL2, CCL20, CCL5, CCR2, CD274, CD40, CXCL1, CXCL10, CXCL13, CXCL5, CXCL8, IDO1, IL10, IL18, IL1RN, IL2RG, SIRPA, TLR4, TLR8
Column: Table8.xlsx-Sheet1-Unnamed_1

Paper: PMC12508775
